Source: Rummagene, which extracts columns of genes from supplementary tables. Genes are given as human symbols even where the study used another organism, and not in the table's order.

Genes (8): ACTN4, LIMA1, ARPC1A, MYH10, GAPDH, FLNB, VCL, ACTG1
Column: DataSheet1.pdf-1-Gene

Genes (7): LIMA1, ARPC1A, MYH10, VCL, FLNB, ACTN4, ACTG1
Column: DataSheet1.pdf-2-Gene; DataSheet1.pdf-3-Gene_symbol; DataSheet1.pdf-4-Homo

Paper: PMC12081405
